Source: Rummagene, which extracts columns of genes from supplementary tables. Genes are given as human symbols even where the study used another organism, and not in the table's order.

Genes (9): ADGRE1, AIF1, CD68, GFAP, IL10, IL13, IL18, IL6, RPL14
Column: 11064_2024_Article_4243.nxml-Table_1-Target_gene

Paper: PMC11502605
